Paper: PMC8323008
Source: Rummagene, which extracts columns of genes from supplementary tables. Genes are given as human symbols even where the study used another organism, and not in the table's order.

Column: ol-22-03-12940.nxml--Gene_name
Caption: used to normalize the data. The primer sequences used for RT-qPCR are listed in **Table I**  Primer sequences used for RT-qPCRGAPDHTFE3NRF-1mTORCCND1CCND2AKTS6
Genes (6): AKT1, CCND1, CCND2, GAPDH, NFE2L1, TFE3
